Source: Rummagene, which extracts columns of genes from supplementary tables. Genes are given as human symbols even where the study used another organism, and not in the table's order.

Genes (1784): A1BG AAMDC AARSD1 ABHD14B ABL1 ABO ACAA1 ACADM ACADSB ACAN ACE ACE2 ACHE ACOX1 ACP1 ACP5 ACP6 ACRBP ACTA2 ACVRL1 ACY1 ACY3 ACYP1 ADA ADA2 ADAM12 ADAM15 ADAM22 ADAM23 ADAM8 ADAM9 ADAMTS1 ADAMTS13 ADAMTS15 ADAMTS16 ADAMTS4 ADAMTS8 ADAMTSL2 ADAMTSL4 ADAMTSL5 ADD1 ADGRB3 ADGRD1 ADGRE1 ADGRE2 ADGRE5 ADGRG1 ADH1B ADH4 ADIPOQ ADM AFAP1 AFP AGER AGR2 AGRN AGRP AGT AGXT AHCY AHNAK2 AHSG AIF1 AK1 AK2 AKR1B1 AKR7L AKT3 ALCAM ALDH1A1 ALDH3A1 ALDH5A1 ALPP AMIGO2 AMN AMOTL2 AMPD3 AMY2A AMY2B ANG ANGPT1 ANGPT2 ANGPTL1 ANGPTL2 ANGPTL4 ANGPTL7 ANKMY2 ANKRD54 ANPEP ANXA1 ANXA10 ANXA11 ANXA2 ANXA3 ANXA4 ANXA5 AOC1 AOC3 AP1G2 AP3B1 APBB1IP APCS APEX1 APOA1 APOA2 APOA4 APOBR APOC1 APOD APOE APOH APOL1 APOM APP ARB2A AREG ARFIP1 ARG1 ARHGAP25 ARHGAP45 ARHGEF10 ARHGEF5 ARL2BP ARSA ART5 ASAH1 ASAH2 ASGR1 ASGR2 ASPSCR1 ASRGL1 ATG4A ATP5IF1 ATP6V1G2 ATRAID ATRN ATXN10 ATXN3 AXIN1 AXL B3GNT7 B4GALT1 B4GAT1 BACC1 BACH1 BAG3 BAIAP2 BAMBI BANK1 BCAM BCAN BCAT1 BCHE BCL2L15 BCR BDNF BID BIRC2 BLMH BLNK BLVRB BMP10 BMP6 BMPER BOC BOLA1 BPIFA2 BPIFB1 BPIFB2 BRSK2 BSG BST1 BST2 BTC BTD BTN1A1 BTN2A1 BTN3A2 C1GALT1C1 C1QA C1QL2 C1QTNF1 C1QTNF5 C1QTNF9 C1R C1RL C1S C1orf116 C2CD2L C2orf69 C3 C4BPB C5 C6orf58 C7 C8B C9 CA1 CA12 CA13 CA2 CA3 CA4 CA5A CA6 CA9 CACNB3 CACYBP CALB1 CALCB CALCOCO1 CALCOCO2 CAMKK1 CANT1 CAPG CARHSP1 CASP1 CASP10 CASP7 CASP8 CAT CBLIF CBLN4 CC2D1A CCDC134 CCDC50 CCDC80 CCER2 CCL11 CCL13 CCL14 CCL16 CCL17 CCL18 CCL19 CCL2 CCL20 CCL21 CCL22 CCL23 CCL24 CCL25 CCL26 CCL27 CCL3 CCL5 CCL7 CCL8 CCN1 CCN2 CCN3 CCN4 CCN5 CCND2 CCS CD101 CD109 CD14 CD160 CD163 CD164 CD164L2 CD177 CD1C CD2 CD200 CD200R1 CD207 CD209 CD22 CD226 CD244 CD248 CD27 CD274 CD276 CD2AP CD300A CD300C CD300E CD300LF CD300LG CD302 CD33 CD34 CD36 CD38 CD4 CD40 CD46 CD48 CD5 CD55 CD58 CD59 CD5L CD6 CD63 CD69 CD7 CD70 CD72 CD74 CD79B CD80 CD83 CD8A CD99L2 CDA CDC27 CDCP1 CDH1 CDH15 CDH17 CDH2 CDH23 CDH3 CDH5 CDH6 CDHR1 CDHR2 CDHR5 CDKN1A CDNF CDSN CEACAM1 CEACAM16 CEACAM19 CEACAM20 CEACAM21 CEACAM5 CEACAM6 CEACAM8 CEBPB CELA2A CELA3A CELSR2 CEMIP2 CENPF CEP112 CEP152 CEP170 CEP20 CEP43 CEP85 CES1 CES2 CES3 CETN3 CFB CFD CFH CFHR2 CFHR4 CFHR5 CFI CFP CGA CGREF1 CHAC2 CHAD CHCHD10 CHCHD6 CHGA CHGB CHI3L1 CHIT1 CHL1 CHLSN CHMP1A CHMP6 CHRDL1 CHRDL2 CIAPIN1 CILP CIT CLC CLEC10A CLEC11A CLEC12A CLEC14A CLEC1A CLEC1B CLEC3B CLEC4A CLEC4C CLEC4D CLEC4G CLEC4M CLEC5A CLEC6A CLEC7A CLGN CLIC5 CLIP2 CLMP CLPS CLSTN2 CLSTN3 CLUL1 CMC1 CNDP1 CNPY4 CNTN1 CNTN2 CNTN3 CNTN4 CNTN5 CNTNAP2 COCH COL15A1 COL18A1 COL1A1 COL24A1 COL28A1 COL2A1 COL4A1 COL5A1 COL9A1 COLEC12 COMMD1 COMP COMT COQ7 CPA1 CPA4 CPB1 CPB2 CPE CPM CPOX CPPED1 CPQ CPTP CPVL CPXM1 CPXM2 CR1 CR2 CRACR2A CRADD CREG1 CRELD1 CRELD2 CRH CRHBP CRIP2 CRIPTO CRISP2 CRISP3 CRNN CRTAC1 CRTAM CRYBB1 CRYBB2 CRYGD CRYM CRYZL1 CSF1 CSF1R CSF2 CSF2RB CSF3 CSF3R CSPG4 CST1 CST3 CST5 CST7 CTBS CTHRC1 CTRB1 CTRC CTRL CTSB CTSC CTSD CTSF CTSL CTSO CTSV CTSZ CWC15 CXADR CXCL1 CXCL10 CXCL11 CXCL12 CXCL13 CXCL14 CXCL16 CXCL5 CXCL6 CXCL8 CXCL9 CYB5R2 CYTL1 DAG1 DAPK2 DARS1 DBH DBI DBN1 DBNL DCBLD2 DCC DCN DCTD DCTPP1 DCXR DDAH1 DDC DDI2 DDR1 DDT DECR1 DFFA DHRS4L2 DIPK2B DKK1 DKK3 DKK4 DKKL1 DLK1 DLL1 DMP1 DNAJA4 DNAJB1 DNAJB14 DNAJB6 DNAJC21 DNAJC6 DNER DNM1 DNMBP DNPEP DNPH1 DOC2B DOK2 DPEP1 DPEP2 DPP10 DPP4 DPP6 DPT DPY30 DRAXIN DRC8 DSC2 DSCAM DSG2 DSG3 DSG4 DTD1 DTYMK DUSP29 DXO EBAG9 ECE1 ECHDC3 ECHS1 ECI2 ECM1 EDA2R EDAR EDDM3B EDIL3 EDN1 EFEMP1 EFHD1 EFNA1 EGFL7 EGFLAM EGFR EGLN1 EHBP1 EHD3 EIF2AK2 EIF2AK3 EIF5 ELAC1 ELN ELOA ENDOU ENG ENO1 ENO3 ENPEP ENPP2 ENPP5 ENPP6 ENPP7 ENSA ENTPD5 ENTPD6 ENTR1 EPGN EPHA1 EPHA2 EPHA4 EPHB4 EPHB6 EPPK1 EPS8L2 ERBB2 ERBB4 EREG ERI1 ERMAP ERN1 ERP44 ESAM ESM1 ESYT2 EVI5 EXTL1 F10 F11 F12 F13B F2 F2R F7 F9 FABP1 FABP2 FABP3 FABP4 FABP5 FABP6 FABP9 FADD FAM13A FAM171B FAM20A FAM3B FAM3C FAM3D FAP FARSA FAS FASLG FBLN2 FBN2 FBP1 FCAMR FCAR FCER1A FCER2 FCGR2A FCGR2B FCN1 FCN2 FCRL1 FCRL2 FCRL3 FCRL6 FCRLB FDX1 FES FETUB FGA FGF2 FGF21 FGF23 FGF5 FGFBP1 FGFBP2 FGFR2 FGFR4 FGL1 FGR FHIT FIS1 FKBP14 FKBP1B FKBP4 FKBP5 FLRT2 FLT3 FLT4 FN1 FNDC1 FNTA FOLH1 FOLR2 FOXJ3 FOXO1 FRZB FSHB FST FSTL1 FSTL3 FTCD FUCA1 FUOM FUT1 FUT8 FXN FXYD5 GAGE2A GAL GALNT10 GALNT2 GALNT3 GALNT5 GALNT7 GART GAS2 GAS6 GASK1A GBP1 GBP2 GBP4 GC GCHFR GCNT1 GDF15 GDNF GFAP GFRA1 GFRA2 GFRAL GGACT GGCT GGH GGT1 GGT5 GHR GHRL GIMAP7 GIP GIPC2 GIPC3 GIT1 GLA GLB1 GLO1 GLRX GLRX5 GLT8D2 GM2A GMFG GMPR GMPR2 GNAS GNLY GNPDA1 GOLGA3 GOLM2 GP2 GP5 GP6 GPA33 GPC1 GPC5 GPD1 GPHA2 GPIHBP1 GPNMB GPR15LG GPR37 GPRC5C GRAP2 GRHPR GRIK2 GRK5 GRN GRP GRPEL1 GSN GSR GSTA1 GSTA3 GSTP1 GSTT2B GYS1 GZMA GZMB GZMH HADH HAGH HAVCR1 HAVCR2 HBEGF HBQ1 HBZ HCLS1 HDDC2 HDGF HDGFL2 HEBP1 HEG1 HEPACAM2 HEPH HGF HGFAC HIP1R HLA-DRA HLA-E HMBS HMCN2 HMOX1 HMOX2 HNMT HPCAL1 HPGDS HPSE HRC HRG HS1BP3 HS3ST3B1 HS6ST1 HS6ST2 HSBP1 HSD17B14 HSDL2 HSPA1A HSPA2 HSPB1 HSPG2 HYAL1 HYOU1 ICAM1 ICAM3 ICAM4 ICAM5 IDI2 IDUA IFI30 IFIT3 IFNAR1 IFNGR1 IFNGR2 IFNL1 IFNLR1 IGBP1 IGDCC4 IGF1R IGF2R IGFBP2 IGFBP3 IGFBP4 IGFBP6 IGFBP7 IGFBPL1 IGHMBP2 IGSF21 IGSF3 IGSF8 IGSF9 IL10 IL10RA IL10RB IL12B IL12RB1 IL13RA1 IL15RA IL16 IL17C IL17D IL17RA IL17RB IL18 IL18BP IL18R1 IL19 IL1R1 IL1R2 IL1RAP IL1RN IL22RA1 IL2RA IL31RA IL32 IL33R IL34 IL36A IL36G IL36R IL4R IL5RA IL6R IL6ST IL7R IMMT IMPA1 ING1 INHBB INHBC INPP5D INSL3 INSL4 INSL5 INSR IPCEF1 IQGAP2 IRAK4 ISLR2 ISM1 IST1 ITGA11 ITGA2 ITGA5 ITGA6 ITGAL ITGAV ITGB2 ITGB5 ITGB6 ITGB7 ITGBL1 ITIH1 ITIH3 ITIH4 ITIH5 ITM2A ITPA JAM3 JPT2 KAZALD1 KCTD5 KDR KEL KHK KIAA0319 KIF1C KIFBP KIR2DL2 KIR2DL3 KIR3DL2 KIRREL2 KIT KITLG KLB KLK1 KLK10 KLK11 KLK12 KLK13 KLK14 KLK15 KLK3 KLK4 KLK6 KLK7 KLK8 KLKB1 KLRD1 KLRF1 KLRK1 KRT18 KRT19 KRT5 KYAT1 KYNU L1CAM LACRT LACTB2 LAG3 LAIR1 LAIR2 LAMA4 LAMB1 LAMP2 LAMP3 LAP3 LAT LATS1 LAYN LBP LCAT LCN15 LCP1 LDLR LDLRAP1 LECT2 LEFTY2 LEP LEPR LGALS1 LGALS3 LGALS3BP LGALS4 LGALS8 LGALS9 LGMN LHB LIFR LILRA2 LILRA3 LILRA6 LILRB1 LILRB2 LILRB4 LILRB5 LMNB2 LONP1 LPA LPCAT2 LPL LPO LRCH4 LRG1 LRIG1 LRIG3 LRP1 LRPAP1 LRRC37A2 LRRC38 LRRFIP1 LRRN1 LRTM2 LSP1 LTA LTA4H LTB LTBP2 LTBP3 LUZP2 LXN LY6D LY75 LY9 LY96 LYAR LYPD3 LYPD8 LYSMD3 LYVE1 LYZL2 LZTFL1 M6PR MAD1L1 MAMDC2 MAN1A2 MAN2B2 MANF MANSC4 MAP2 MAP4K5 MAPK13 MAPK9 MAPKAPK2 MARCO MATN2 MATN3 MAVS MAX MBL2 MCAM MCEE MCEMP1 MCFD2 MDGA1 MDH1 MECR MEGF10 MEGF11 MEGF9 MELTF MEP1A MEP1B MEPE MERTK METAP2 MFAP4 MFAP5 MFGE8 MGMT MIA MIF MILR1 MINDY1 MINK1 MITD1 MLN MMP1 MMP10 MMP12 MMP3 MMP7 MMP8 MMP9 MMUT MNDA MOCS2 MPHOSPH8 MPI MPO MRI1 MSR1 MSRA MST1 MSTN MTHFD2 MTHFSD MTIF3 MTSS1 MTUS1 MUC13 MUC16 MUC2 MVK MYBPC2 MYDGF MYO9B MYOC MYOM3 NAA80 NAAA NADK NAGA NAGK NAGPA NAPRT NBL1 NBN NCAM1 NCAM2 NCAN NCF2 NCR1 NCR3LG1 NCS1 NECTIN2 NECTIN4 NELL1 NEO1 NEXN NFATC1 NFKB1 NFKBIE NFU1 NGRN NHERF1 NHERF2 NHLRC3 NID1 NID2 NINJ1 NIT1 NME3 NMI NMNAT1 NOS1 NOS3 NOTCH2 NPC2 NPHS1 NPL NPPB NPPC NPTX1 NPTX2 NPTXR NPY NRP1 NRTN NSFL1C NT5C NT5C3A NT5E NTF3 NTRK2 NTRK3 NUB1 NUCB2 NUDT15 NUDT16 NUDT2 NUDT5 NUMB NXPH3 OBP2B OCLN ODAM OGA OGFR OGN OLFM4 OMG OMP OPHN1 OPLAH OPTC ORM1 OSCAR OSMR OSTN OTOA OTUD7B OXCT1 OXT P4HB PACS2 PADI2 PADI4 PAEP PAG1 PALM PALM2AKAP2 PAM PAMR1 PAPPA PARD3 PARK7 PARP1 PBK PBLD PCBD1 PCBP2 PCDH1 PCDH12 PCDH17 PCDH7 PCDH9 PCDHB15 PCOLCE PCSK7 PCSK9 PDCD1LG2 PDCD5 PDCD6 PDE5A PDGFA PDGFC PDGFRA PDGFRB PDIA4 PDIA5 PDZD2 PEAR1 PEBP1 PECAM1 PECR PENK PEPD PER3 PF4 PFKFB2 PGD PGLYRP1 PGLYRP2 PGLYRP4 PHACTR2 PHLDB1 PHYKPL PI16 PI3 PIBF1 PIGR PIK3AP1 PIK3IP1 PILRA PILRB PINLYP PKD2 PKLR PKN3 PLA2G15 PLA2G1B PLA2G2A PLA2G4A PLA2G7 PLAT PLAU PLAUR PLB1 PLCB2 PLEKHO1 PLG PLIN3 PLSCR3 PLTP PLXDC1 PLXDC2 PLXNA4 PLXNB2 PLXNB3 PM20D1 PMM2 PMS1 PNLIPRP2 PODXL POF1B POMC PON1 PON2 PON3 POSTN PPCDC PPIE PPL PPM1F PPME1 PPP1R14A PPP1R14D PPP2R5A PRAP1 PRDX1 PRDX5 PRDX6 PRELP PRG2 PRKAR2A PRKG1 PRND PROC PROCR PROK1 PROS1 PRR4 PRRT3 PRSS2 PRSS22 PRSS27 PRSS53 PRSS8 PRTFDC1 PRTG PRTN3 PSAP PSAPL1 PSCA PSG1 PSMD9 PSME1 PSME2 PSMG3 PSMG4 PSRC1 PSTPIP2 PTGES2 PTGR1 PTN PTPRB PTPRC PTPRF PTPRH PTPRK PTPRM PTPRN2 PTPRR PTPRS PVALB PVR PXDNL PXN PYDC1 PYY PZP QPCT QSOX1 RAB11FIP3 RAB2B RAB33A RABEPK RABGAP1L RAD23B RALB RANBP1 RARRES1 RARRES2 RASSF2 RBKS RBM17 RBP1 RBP2 RBP5 RBP7 RBPMS2 RECK REEP4 REG1A REG1B REG3A REG4 RELT REN RET RETN RGMA RGMB RHOC RIDA RIGI RILPL2 RLN2 RNASE1 RNASE10 RNASE3 RNASE4 RNASE6 RNASEH2A RNASET2 RNF149 RNF43 ROBO1 ROBO2 ROBO4 ROR1 RP2 RPA2 RPE RPL14 RRM2 RRM2B RSPO1 RSPO3 RTBDN RTN4IP1 RTN4R RWDD1 S100A11 S100A12 S100A13 S100A14 S100A16 S100A4 S100G SAA4 SAMD9L SAT2 SAXO6 SCAMP3 SCARA5 SCARB2 SCARF1 SCARF2 SCG3 SCGB1A1 SCGB3A1 SCGB3A2 SCGN SCLY SCN4B SCP2 SCRN1 SCT SDC1 SDC4 SDCCAG8 SDHB SDK2 SEC31A SEL1L SELE SELENOP SELL SELP SEMA3F SEMA4D SEMA6C SEMA7A SEPTIN8 SEPTIN9 SERPINA1 SERPINA11 SERPINA12 SERPINA3 SERPINA4 SERPINA5 SERPINA7 SERPINA9 SERPINB1 SERPINB5 SERPINB6 SERPINB8 SERPINB9 SERPINC1 SERPIND1 SERPINE1 SERPINE2 SERPINF1 SERPINF2 SERPING1 SERPINH1 SERPINI1 SERPINI2 SESTD1 SETMAR SEZ6 SEZ6L SEZ6L2 SF3B4 SFRP1 SFRP4 SFTPA1 SFTPA2 SFTPD SGSH SH2B3 SH2D1A SH3BP1 SH3GLB2 SHBG SHH SHISA5 SHMT1 SHPK SIAE SIGLEC10 SIGLEC5 SIGLEC6 SIGLEC7 SIGLEC8 SIGLEC9 SIL1 SIRPA SIRPB1 SIRT2 SKAP1 SLA2 SLAMF1 SLAMF6 SLAMF7 SLAMF8 SLC27A4 SLC39A14 SLC39A5 SLC4A1 SLIT2 SLITRK1 SLITRK2 SLITRK6 SLMAP SLURP1 SMAD1 SMOC1 SMOC2 SMPD1 SMPDL3A SNAP25 SNCA SNCG SNED1 SNX15 SNX18 SNX2 SNX9 SOD1 SOD2 SOD3 SORBS1 SORCS2 SORT1 SOST SPAG1 SPARCL1 SPESP1 SPINK1 SPINK2 SPINK4 SPINK5 SPINK6 SPINK8 SPINT1 SPINT2 SPINT3 SPOCK1 SPON1 SPON2 SPRED2 SPRR3 SPRY2 SPTLC1 SRP14 SRPX SSC4D SSC5D ST13 ST3GAL1 ST6GAL1 ST8SIA1 STAB2 STAT2 STX16 STX7 STX8 STXBP1 SUGP1 SULT2A1 SUMF1 SUMF2 SUOX SUSD1 SUSD2 SUSD4 SV2A SWAP70 SYAP1 SYTL4 TACSTD2 TAFA5 TALDO1 TANK TARBP2 TBC1D17 TBC1D23 TBCA TBCB TBCC TCL1A TCN1 TCN2 TCOF1 TCTN3 TDP1 TDRKH TEF TEK TEX101 TF TFF1 TFF2 TFF3 TFPI TFPI2 TFRC TG TGFA TGFB1 TGFB2 TGFBI TGFBR2 TGFBR3 TGM2 TGOLN2 THBD THBS2 THBS4 THPO THSD1 THTPA THY1 TIE1 TIGAR TIGIT TIMD4 TIMM10 TIMP1 TIMP2 TIMP3 TIMP4 TINAGL1 TIPE2 TJAP1 TK1 TLR1 TLR3 TLR4 TMED8 TMEM106A TMEM132A TMEM25 TMPRSS11D TMPRSS15 TMPRSS5 TNC TNFAIP2 TNFAIP8 TNFRSF10A TNFRSF10B TNFRSF11A TNFRSF12A TNFRSF13B TNFRSF14 TNFRSF17 TNFRSF19 TNFRSF1A TNFRSF1B TNFRSF4 TNFRSF6B TNFRSF8 TNFRSF9 TNFSF10 TNFSF11 TNFSF12 TNFSF13 TNFSF13B TNFSF14 TNFSF8 TNIP1 TNN TNR TNXB TOP2B TOR1AIP1 TP53 TP53I3 TPK1 TPMT TPPP3 TPR TPSAB1 TRDMT1 TREH TREM2 TREML2 TRIM25 TRIM40 TRIM5 TRIM58 TSC22D1 TSPAN15 TSPAN8 TSPYL1 TST TTF2 TTR TWF2 TXNDC15 TXNDC5 TXNDC9 TXNRD1 TYMP TYRO3 TYRP1 UBE2L6 UBXN1 ULBP2 UMOD UPB1 UROD UROS USP28 USP8 UXS1 VAMP5 VAMP8 VASH1 VASN VAT1 VAV3 VCAM1 VCAN VCPKMT VEGFA VEGFB VEGFD VGF VIT VMO1 VNN2 VPS4B VSIG10 VSIG10L VSIG2 VSIG4 VSIR VSNL1 VSTM1 VSTM2L VTI1A VWA1 VWC2 VWC2L VWF WARS1 WASF1 WASF3 WASHC3 WFDC1 WFDC12 WFDC2 WFIKKN1 WFIKKN2 WIF1 WNT9A WWP2 XCL1 XG XPNPEP2 XRCC4 YES1 YJU2 YOD1 ZBP1 ZBTB16 ZBTB17 ZFYVE19 ZP3 ZPR1
Column: Table1.xlsx-Table_S2-Unnamed_45

Paper: PMC11911470 (part 3 of 3)
